Paper: PMC4449146
Source: Rummagene, which extracts columns of genes from supplementary tables. Genes are given as human symbols even where the study used another organism, and not in the table's order.

Column: v1.xml-TABLE_1-Gene_Name
Genes (21): APP ATF4 CACNA1H CAMK2B CREB1 CTSD EIF1 FANCA FMR1 GABRG3 GRIK1 GRIN1 HP ID3 IL1B INS KCNMA1 LBR LMNB1 P2RX2 SRSF7
